Paper: PMC11739421
Source: Rummagene, which extracts columns of genes from supplementary tables. Genes are given as human symbols even where the study used another organism, and not in the table's order.

Column: 41467_2025_55987_MOESM4_ESM.xlsx-Figure_2c-Figure_2c; 41467_2025_55987_MOESM4_ESM.xlsx-Figure_2c-Unnamed_8; 41467_2025_55987_MOESM4_ESM.xlsx-Figure_2c-Unnamed_16; 41467_2025_55987_MOESM4_ESM.xlsx-Figure_2c-Unnamed_24; 41467_2025_55987_MOESM4_ESM.xlsx-Figure_2c-Unnamed_32
Genes (33): C12orf57 CLIC1 F11 GPANK1 PLEKHM1 NDUFA2 F2 C3 ACKR2 C7 ATP5PF MAB21L3 C6 CD80 C6orf47 BAG6 WHR1 ENPP3 C5 C2 C9 DIO2 F7 F8 F3 C4A F10 MSH5 UBA7 ARHGEF15 F5 F9 CENPX
